Paper: PMC12056770
Gene lists read by software from the paper's tables and supplementary files (Rummagene). Names were converted to human gene symbols, whatever the organism studied; row order is not kept.

Column: main.nxml-Table_3-Gene_names
Genes (8): CBY2, DLL1, EBF4, FNDC3B, FOXP1, NLRC5, RPS6KA2, XDH
